Paper: PMC7705469
Gene lists read by software from the paper's tables and supplementary files (Rummagene). Names were converted to human gene symbols, whatever the organism studied; row order is not kept.

Column: WJSC-12-1295.nxml--Unnamed_0
Caption: also identified from breast cancer cell lines. For example, activated leukocyte cell adhesion molecule (ALCAM/CD**1**)  Breast cancer stem cell markersCD44CD24ALDH1CD133CD49fCD61CD90EpCAM
Genes (7): ALDH1A1, CD24, CD44, ITGA6, ITGB3, PROM1, THY1
